Paper: PMC13665100
Source: Rummagene, which extracts columns of genes from supplementary tables. Genes are given as human symbols even where the study used another organism, and not in the table's order.

Column: v1.xml-Table_1-Gene
Genes (11): NFE2L2, PINK1, BNIP3L, GSDMD, GCLM, SLC25A40, AFG3L2, NLRP3, GCLC, FUNDC1, SLC25A39

Column: v1.xml-Table_3-Gene
Genes (10): SLC25A39, BNIP3L, NLRP3, SLC25A40, GCLC, GCLM, AFG3L2, NFE2L2, FUNDC1, GSDMD
